Source: Rummagene, which extracts columns of genes from supplementary tables. Genes are given as human symbols even where the study used another organism, and not in the table's order.

Genes (139): SYNGR2, BRAF, ERBB3, CHD7, SACS, BCL9L, ASXL1, ELF3, PERM1, MSH6, STK26, PAN3, TDRD1, MAGEC2, SIN3A, MSH3, RNF43, FLYWCH1, MIER3, RYR2, KIF2B, DAO, OR2W3, PIK3CA, LRRC7, NCAPD3, ITIH1, KDM6A, GDF5, CDH1, MAP2K7, MUC17, CASP8, FBXW7, ADD2, TRPS1, SPMIP4, KCNB2, NEK2, SMAD4, RB1, PCLO, EVC2, ZNF208, PIEZO2, MYO1B, TCF7L2, EI24, MAP2K1, BRINP3, C6orf136, KRAS, DNAH5, CSMD1, DUSP16, DRD3, TP53, TMEM201, MUC16, HSPA1L, LIMK1, MYO18B, ACVR2A, FAT4, PRKCQ, CTCF, CDC27, IL13RA1, WDR86, DGKA, ACVR1B, CNTNAP2, ARID1A, GRHPR, AHI1, TPTE2, UBR1, MUC4, AXIN2, LRP1B, LRTM3, IRAG1, MTUS2, MAP7, OR10A7, THBS2, HMCN1, SOAT1, USP5, IL7R, APC, FAM171B, RANBP9, GPC6, PACSIN1, HYDIN, TMPRSS11A, TTN, DMD, FZD3, SOX9, TCF7, COL5A1, TEX14, MGAT3, SMAD2, SALL1, CSMD3, SSH1, AMER1, PTEN, ASTN2, SERPING1, ING1, TGIF1, ACOXL, GNAS, OCRL, ABCA13, OBSCN, FAT1, NRAS, TGFBR2, ABCF2, CTNNB1, SAMM50, MYBL2, GORASP1, CHD4, RUFY1, EDNRB, PAK5, ADAMTS3, CCDC102A, HTR3C, NRXN1, ATM, DNAAF5, KLF5
Column: Table1.XLSX-S1-Unnamed_2
Caption: Click here for additional data file

Genes (1380): CALR, RBM45, POP7, PDIA2, GANAB, ENO1, AARS1, FUBP1, PSMC1, H4C6, SLC25A48, DHX15, H1-2, RPL15, MRTO4, HNRNPUL2, RPS3A, SPOUT1, HSPD1, H1-0, PABPC4, RBM7, PTBP3, DROSHA, FASTKD3, RPS18, IPO4, ABT1, EWSR1, TNRC6A, GOLGB1, MRPL15, SNRPF, AKAP17A, NOP58, SNRNP70, KTN1, HNRNPLL, UTP18, SYNE1, RBM14-RBM4, KPNB1, MEPCE, DHX29, FARSA, ALDOC, SSR1, RAMAC, NSA2, PRKAR2A, MCRIP2, DDX19A, CTNND1, CFAP20, TPD52L2, RPRD2, EIF4G3, MRPS7, IGF2BP1, AGO2, MRPS18C, DNTTIP2, MSI2, TMA16, EIF2S2, REPIN1, RBM6, FYTTD1, COL14A1, PUM3, RANBP2, SUPV3L1, CIRBP, EIF3D, EIF2S1, LSM14A, RCC2, RNH1, MAT2A, CARHSP1, RPLP0, IBA57, NOP56, CPSF6, HTATSF1, ESRP2, MEX3C, MOV10, ELAPOR1, VIRMA, ANKRD17, LEPR, SEC63, SORBS2, TOP2A, DNAJC2, CC2D1B, MRPL42, RPL7L1, SRSF7, NUSAP1, CCT6A, PAICS, DLAT, ERI3, DHX8, DIMT1, PDLIM5, ZNF326, YWHAZ, CGN, AKAP8, MRPL45, STX18, ETF1, PSMA4, APOB, GRWD1, WDR6, MTERF1, APOBEC3B, CNOT9, RPUSD4, NCBP1, CHMP4B, BUD13, SREK1, CACTIN, NVL, VCP, MRPS15, NUDT21, NUFIP2, SRP68, MTRF1, ACO1, FASTKD4, CHGA, DDX17, MRPS35, PPP1CC, CD44, MRPL20, AGO3, SSB, ATXN2L, TPT1, TCERG1, DCD, STXBP1, DCLRE1C, RBMS3, EIF4G2, APOBEC3F, WDR3, PSMD4, EBNA1BP2, ANK3, LRP1, AFDN, RPLP2, CCT4, LRRC47, EXOSC2, ANKHD1, MYO5A, DDX18, TRIM28, MRPL27, UBA1, DDX60L, NOP2, SRSF2, PURB, TASOR, PAFAH1B3, CLASP2, HMGB3, DHX36, BZW2, SLC25A5, ACAT1, YWHAB, DDX24, NAT10, HNRNPA1, R3HDM1, EBP, RPS16, MRM1, APOBEC3C, PCBP4, HDGF, NMD3, SRRM2, MRPS10, RPL21, LIN28B, RIDA, ERH, PPID, CRYAB, DDX39B, EIF4E, ALDH6A1, CCDC47, ASS1, ERP29, SEC23IP, CDV3, HNRNPA0, STX7, TRMT2A, RPS9, PDCD11, CYCS, CSTF1, PKN2, RARS2, UBE2I, WDR46, RBM10, SPAG9, RBM38, PATL1, RPL37, PDIA4, ZC3HAV1, PRDX1, PTBP2, RBM12B, XRCC5, RPL36, HNRNPC, H4C1, PRRC2B, TRMT10A, RPS3, KRI1, FDPS, GRSF1, FNDC3B, MRM3, KRT18, MRPL4, RAVER2, PCSK9, SF1, MRPL28, BASP1, TIAL1, RRBP1, WDR43, RPL10A, GP2, UBE2M, ANP32B, NFX1, ASCC3, METTL16, NXF1, CPEB3, RRP15, EIF4ENIF1, EIF3A, RPL5, SPATS2, TACO1, RBM39, TSLIG3A, CCT2, DNAJC21, MEX3A, H1-5, DHX34, TCP1, XRN2, DDX27, CPEB2, TAGLN, STIP1, NPM3, GAR1, LAS1L, XIRP1, TRIM56, SMC1A, CPLX2, SEPTIN11, CCDC9, NOC2L, ANXA7, PEBP1, LSM4, TUT4, DKC1, RPP25L, ADAR, TPX2, SLC16A3, NAA15, NSUN5, SMNDC1, ZCCHC17, HNRNPM, PWP2, PARN, DCN, NDUFV3, CNBP, CCDC59, SAMSN1, DST, FADS2, CNN3, MTHFD1, CSTF3, TNRC6B, LDHA, RPS11, YLPM1, RBMS2, MAGOH, CCDC43, AKAP8L, DBNL, TARDBP, SLIRP, DIAPH1, ELAC2, KHDRBS3, UBC, RBMX2, RPS24, LRPPRC, DDX5, GNL3, C4BPA, NUP42, SARS2, RPL35A, CASC3, SF3B1, COPG1, RBMS1, MDC1, NAA50, DDX28, RSL24D1, H1-10, RBM47, LTA4H, RRP9, CCAR2, DEK, PDCD6IP, GFM1, ZNF768, SLC3A2, EIF4A2, MKI67, ZFP36, SPTBN1, NCOA5, G3BP2, MRPL39, EIF4H, TIA1, RPP30, SYNE2, NOP9, SRSF4, GAS2, TPR, EEF1A1, DDX1, SPATS2L, HEATR1, TBCA, CSRP1, HOOK1, FUBP3, DDX54, USP42, SEPTIN7, MTDH, YTHDF1, RBM14, NOA1, SRSF12, TOP1, MTPAP, LRRC59, PPIL4, ATP5F1B, MRPL9, HSPA9, CHCHD1, AIMP1, USO1, RPN1, PNO1, SRP19, SAFB2, TLN1, LSM8, MKRN1, H4C8, BCLAF1, NKRF, GPR161, UTP11, HMGN2, BZW1, RPL3, MTREX, RTN4, MRPL16, UTP23, TSR1, TRIP6, SUPT5H, ADD1, PEF1, RPS5, RC3H1, PSPC1, LSM3, ROR2, HDLBP, SHFL, FNDC3A, TNS1, HNRNPCL1, SNU13, RPS26, RPS8, RPL11, PA2G4, NUCKS1, STK10, HNRNPU, SPTBN5, CAT, SUPT6H, DDX39A, HNRNPL, EPS8L3, EEF1G, MAPT, TECR, DDX3X, IGF2BP2, EZR, MSN, SRSF1, SUMO2, MRPL57, ZNF638, YBX1, DHX16, KCTD12, RBM4, DARS1, EIF3E, ZNF385A, CCDC124, LBR, ELOA, CCT3, RPS28, PARP12, EIF5B, CXXC5, CISD2, EIF5A, YAP1, HNRNPH1, CTTN, TRMT1L, GEMIN5, CDC40, A1CF, HSPA8, PRPF38B, HLTF, UBTF, WDR33, FTSJ3, MAT1A, RBM20, SBDS, EIF3J, PTRH1, GIGYF2, BMS1, SORBS1, MYH14, ARPC1B, SNRPG, PCBP2, APEX1, PLEC, PCNP, HABP4, GSPT1, TSFM, HNRNPD, RADX, NUDT16L1, SDAD1, YWHAG, LASP1, RPS19BP1, HSPE1, GOT2, HUWE1, TRUB1, DHX33, POLRMT, MAZ, MTIF2, CFAP65, GLRX3, RALYL, DDX21, RRP36, FMR1, ZC3H13, PRR3, EIF4A3, H4C15, RC3H2, RBM25, TWF2, TRAP1, HNRNPH3, HDAC2, ZCCHC8, HERC5, IMMT, PRMT1, FRG1, DNAJA1, NONO, LIMA1, SLC25A11, PKM, UBE2L3, U2SURP, SCG3, GCN1, RRP1B, CSTF2T, AATF, LUC7L2, SEC31A, RPL7A, ARHGEF2, NSUN2, MYBBP1A, PPHLN1, TMSB4X, ACAA2, RPS23, USP36, IFIT2, HOXB6, CSTB, RPS6, R3HDM2, CAST, CDC42EP4, RPL14, SNRPA1, HNRNPA2B1, CLNS1A, PDS5A, HELZ, TRMT1, FIP1L1, FEN1, AHCYL2, ELOF1, CELF1, GNE, FBRSL1, GTPBP1, CS, APEH, TAGLN2, TMA7, RPL22, XPO5, SCAF11, H4C2, SAP30BP, H4C13, NOL7, DDX50, CSTF2, RPSA, SRPK2, DDX42, PCBP1, KDM5A, TDRD3, DAZAP1, NIP7, SUGP2, MRPL19, NOC4L, RBM42, HNRNPR, KYAT3, TFRC, GSPT2, KIF1C, DHX38, ELAVL3, PPIE, RPL35, RPL30, SEC62, RNF10, PHGDH, CFL1, PPIF, HMGN5, EPB41L2, DDX47, GPATCH8, RBM4B, HMGA1, CAPRIN1, PTPN12, NARS1, ZNF207, NOVA1, SUB1, DDX51, TXN, WBP11, RPUSD2, MARK2, DRC9, ATP5F1C, RTCB, ZC3H18, PABPC4L, PRPF6, CADM1, CNN2, RPL31, GTPBP10, KNOP1, PRPF3, RBPMS, RTF1, SF3B4, DDX41, NBPF10, KHSRP, MRPL51, NDRG1, CDK13, TRNAU1AP, ERAL1, FKBP1A, BOP1, NOL10, UBE2N, SNRPD3, CCDC86, SERPINH1, BST2, LARP1B, GRB2, UPF3B, SRSF11, LARP4, PURA, MRPL41, RALY, NOL8, BYSL, UCHL5, SRSF10, RBM12, ARHGEF1, KRR1, RBM27, HARS2, NCBP2, RPS21, LAMA2, MRPS30, SRFBP1, TSLIG3B, NOP14, ADD3, IFI16, XRN1, MRPL34, ZCCHC7, RPS10, RPS27, HNRNPA3, ZNF106, LUC7L, SFPQ, RPL36A, CAVIN1, MRPS21, CEP43, POLR2B, RPL32, ACO2, ZYX, SRP54, SNRPB, EIF2D, GNL3L, DZIP3, SRP14, RBMX, YTHDC2, ZC3H15, CPEB4, DHCR7, TFB2M, RPL8, YTHDF2, ATP1A1, PUM2, NOC3L, IDH2, SLTM, MRPS11, ZC3H10, TES, ALDOA, DDX56, PTMA, CLK3, SSRP1, EIF1AX, XRCC6, RPUSD3, SNW1, MATR3, CWC15, CNOT12, HNRNPH2, ELAVL2, OGN, FKBP2, PTCD2, FLNA, FN1, MRPL32, NKAP, RRP7A, H4C12, DCTN2, MTCL1, HSP90AA1, DUSP11, EPB41, PSMB1, LIN7C, METAP2, FAM133B, PELP1, HSPA5, MRPS12, YBX2, SRSF8, MRPL37, RPL18A, RAN, MRPL2, RNPS1, SCAF8, ABCE1, GTPBP4, YBX3, ST13, SND1, RBM26, NDUFS6, HLA-A, CRNKL1, HNRNPDL, SUGP1, NKTR, DUS3L, PTCD3, PUS1, PNPT1, RACK1, ZNF579, VIL1, MRPS28, TCEA1, GNL2, UTP4, SPTAN1, DNAJC1, HNRNPAB, POLR2A, LMNA, NOP53, NDRG4, TUT7, HSP90B1, SF3B6, PABPC1L, SCAMP3, ADK, DDX23, TRA2A, ZMAT3, TXNDC5, SELENOH, DDX52, DYNC1I2, EIF3H, BLTP2, LARP1, ZCCHC9, RCC1L, PDIA3, RSL1D1, FAM50A, DYNC2H1, ZFP36L2, ILF2, ADARB2, IMP3, SURF6, TUFM, PRKRA, MKRN2, RPL18, RBBP5, MACF1, RPS7, CHD2, EIF3L, NAP1L1, LYAR, GTF2F1, STAU2, ZC3H4, NGDN, RPS4X, VIM, CANX, ISY1, RPS17, HNRNPA1L2, DYNC1H1, MAK16, MRPL14, ZNF346, H4C4, BICC1, ZFR, S100A9, NME1, NSFL1C, PTCD1, YTHDF3, NMT1, HSPA1A, RPL13A, MYEF2, RRP12, NTPCR, OASL, MRPL24, LUC7L3, CCDC137, PC, RPS12, RBM15B, AHNAK, PHF3, OLA1, RBBP6, CALD1, P2RX7, CMSS1, H1-4, P4HB, LGALS3, RPRD1B, ATP2A2, RPL37A, POLDIP3, THRAP3, TMEM214, LDHB, NQO1, FARSB, RPS27L, PMS1, PHF6, MAPRE1, ALYREF, TNPO1, PNN, DARS2, SYF2, DDX6, ESF1, SARNP, SRSF9, ALDH18A1, ACTN4, UBE2O, TMPO, DHX30, PARP1, RPS19, AFP, BRD2, MGST1, CHCHD3, MBNL3, ZFC3H1, PHF10, SAP18, PATZ1, ZCCHC3, CSDE1, PSIP1, RTRAF, SRRT, STRAP, SF3A3, FASTKD2, RPL26, SMG1, MAP2, COPB1, RPL29, TKT, TEFM, RPL12, UBAP2L, IREB2, SLBP, EMG1, NOL11, RDX, SUCLG1, PTPN1, DIDO1, FASTKD1, SECISBP2, BAG4, SEC61A1, ANXA2, RRP1, PPRC1, SNRNP40, LGALS1, PFN1, ZNF598, UBQLN1, SUPT16H, SSBP1, PRRC2C, FAM120A, MYO18A, RBM19, SNRPC, DDX46, MECP2, PRP4K, NUCLEOLIN, MRPL43, PRRC2A, DHX57, SART1, CSNK1E, REXO4, RAVER1, RBM34, SCAF4, ZNF622, UPF1, RPL27, HIBADH, KPNA2, LARP4B, PIN4, BRIX1, PNISR, EIF3I, RBM8A, CTNNA1, RWDD4, MRPL11, EIF4B, PAWR, MRPL44, CORO1A, SRP72, EEF2, RPS20, LARP7, NDRG2, SRRM1, YTHDC1, RBM23, GSTP1, MMAA, PRPF31, EIF3C, LSM14B, PES1, NOL12, HNRNPK, NOL6, RRP8, RBM3, ANP32A, PGRMC1, MRPL10, PRDX3, FUS, HADH, CCDC9B, RPL38, SON, RSRC2, DDX49, SART3, TENT4B, EDF1, PDAP1, CHTOP, SRSF5, HSP90AB1, MRPL40, SECISBP2L, GPATCH4, TCF20, CLTC, FKBP4, ZC3H11A, IFIT5, LSM6, H1-3, S100A4, RIF1, STRBP, UTP20, IDH1, FXR1, NCBP3, QKI, EFTUD2, FKBP3, SNTB1, PLA2G1B, SNRPD1, MRPL54, RBFOX2, CPSF7, TRIM25, ELAVL1, HNRNPF, UTP25, ALKBH5, SCAMP2, ATXN2, CRKL, MFAP1, CCAR1, ALG13, PRKDC, EML4, TRA2B, FCF1, SNRPD2, MRPL22, NLRP11, NOSIP, NOM1, MEX3D, SNRNP200, GOLGA4, CACYBP, DNM1, RPL10, YWHAE, GDI2, RPF1, HADHB, TMED10, NAP1L4, EIF1B, CDK11B, HELZ2, EIF4G1, PPIA, EXOSC9, SRSF6, FLNB, IGF2BP3, NOLC1, RPL27A, TRUB2, DDX55, PUM1, UTP3, RPL6, THUMPD1, BAZ1B, PCDHGA9, MCAT, FXR2, ANXA11, ZC3H8, TCOF1, BUD23, JUN, DHX9, URB1, YARS2, SRBD1, S100A16, ENSA, PUS7, ZRANB2, TSNAX, CPSF4, DDX31, PABPC1, RP9, TRIM71, CELF2, NOP16, EIF4A1, PPP1R10, WDR36, CNDP2, TENT5A, DLD, ZNFX1, PCDH20, GGCT, U2AF1, RPP25, H4C5, RPS2, RPS15, ZC3H14, SAFB, MRPL21, FLYWCH2, CHERP, U2AF2, PPIB, RBM28, FAM120C, SF3B2, HMGB2, TRMT10C, RPL7, SEC61B, EIF1, MRPS31, KHDRBS1, RBMXL1, G3BP1, RPL4, MRPS26, SAMD4B, DBR1, IPO5, SAMD4A, PPAN, MRPS14, RPL13, CDC5L, FASTKD5, HEATR6, TBL2, MBNL1, PPIG, ALDH7A1, DBT, DDX43, MDH1, CPNE3, CHD3, MBNL2, API5, URB2, DCAF13, RBM5, NAF1, ROCK2, MSI1, NHP2, NELFE, STAU1, RPL28, RIMS1, CISD1, SYNCRIP, UNK, DNAJB12, RRS1, UTP15, CEBPZ, MAP3K20, CNN1, RBM15, POLR1G, PRPF38A, MRPS24, PARK7, NGRN, PCBP3, ATP5F1A, RPS25, HSD17B10, FBL, SRPRA, YARS1, ZFP36L1, RPGR, RPL17, ARF1, GMPR2, EXOSC10, ISG20L2, RPL23A, ARL6IP4, LMF2, MAGOHB, MANF, LSM1, OTUD4, NPM1, MAP1B, NIFK, EDC4, ZC3H7B, BTF3, MTO1, EIF2AK2, BCCIP, SF3A2, DUSP9, MPHOSPH10, SRPK1, SERBP1, MAP4, GRN, FSCN1, RBM33, DUT, PABPN1, TOP3B, EIF5, TRMT6, EXOSC6, METTL8, RPL23, CSE1L, SNIP1, ZCCHC24, SRSF3, ABCF1, HMGB1, PRPF8, RBM24, NSF, EIF4E2, PTDSS1, AGO1, DYNC1LI1, RPF2, ZCRB1, COA6, MRPL3, EPRS1, PTBP1, AKAP1, ADARB1, RPS13, DUSP14, UTP14A, POU5F1, EIF3B, WDR75, FAM32A, FBN1, FASN, PAIP1, RPL19, PSMC2, SUCO, ZC3H7A, CAND1, MRPS9, TARS1, MRPS18A, SUMO1, RPS27A, ACIN1, UBFD1, TFAM, FAU, MRPS23, PURG, MRPL13, NOVA2, DDX10, UBAP2, NSRP1, RPS14, RPL24, TAF15, LSM2, CNOT1, RTCA, ILF3, GTF2E2, MYH9, PHF5A, SRPRB, PEG10, SPEN, DMGDH, AQR, SNTB2, MTHFSD, PRPF40A, ARCN1, CNOT4, DAP3, TMEM263, CKAP4, PYM1, MEX3B, HSPB1, MRPS5, MRPL1, POP1, HNRNPUL1, PUF60, CDKN2A, RPS15A, RBM22, TFB1M, DBI, MACROH2A1, TBL3, AFF4, USP10, MARF1, LLPH, SF3A1, HSPA1B, EIF3G, EPPK1, DSP, MKRN3, KMT2C, MDH2, SNRPA, F11R
Column: Table1.XLSX-S2-Supplementary_Table_2_RNA-binding_proteins_genomic_alterations_in_Colon_adenocarcinoma_TCGA_PanCancer_Atlas_and_CPTAC-2_Prospective; Table1.XLSX-S3-Supplementary_Table_3_RNA-binding_proteins_genomic_alterations_in_Rectal_adenocarcinoma_TCGA_PanCancer_Atlas
Caption: Click here for additional data file

Genes (1379): EIF5B, PHF3, MRPL51, RPL24, AATF, ARL6IP4, RPS5, DBT, PRRC2A, PTPN1, YBX3, CPNE3, EMG1, PPIL4, PTCD1, EPB41L2, RPS19, RPS21, RPL22, MATR3, SNRPG, PDIA2, PSMC1, NIP7, STIP1, WDR33, USP10, TEFM, R3HDM2, YTHDC1, ZFP36L1, RPLP2, MTERF1, SNIP1, TACO1, WDR46, FARSA, LASP1, BLTP2, CDK13, GDI2, SLTM, CTNND1, EIF2S1, MEPCE, EIF5A, SEC23IP, CSTB, CPLX2, FXR1, PDCD11, LRRC47, EIF2D, ANP32A, STK10, SUCLG1, PPIG, SNW1, ACO2, RRP1, TSR1, UBTF, CAT, LSM3, PNPT1, SRRM2, DDX23, TRA2A, S100A16, DHX36, WDR36, GEMIN5, CHMP4B, SEC63, AARS1, SRSF2, CFAP65, DDX51, CFAP20, TRMT10C, APOBEC3C, RPL13A, GNE, PSMC2, TRMT1, RPL7A, TIAL1, DKC1, PDS5A, DCLRE1C, GSTP1, LSM14B, NOSIP, UTP23, NGRN, DHX34, API5, RPP25, RPP25L, PCBP1, UTP20, PARK7, RPS12, H1-10, TMSB4X, SSBP1, ZC3H11A, TSLIG3B, TCF20, LRP1, DIMT1, ALDOC, ACIN1, PPP1CC, NOL7, PHF10, CHD3, LARP1B, NONO, STX18, TASOR, EBNA1BP2, SF3B2, SRSF6, RCC1L, CKAP4, PABPC4, LUC7L2, LEPR, HMGB1, ADARB2, SERBP1, RBM20, SRP19, RPL14, CYCS, RTF1, RPS20, ANP32B, DMGDH, MRPS18C, CLASP2, RBBP5, GPATCH4, SMNDC1, SHFL, PARN, UBA1, REPIN1, OLA1, LARP7, NAF1, SLBP, ANXA11, RARS2, NBPF10, CANX, PWP2, MSN, RRP15, FLNB, EIF4E2, PRPF31, BRIX1, FTSJ3, DDX46, LMF2, PPRC1, DDX1, APOBEC3B, RBM25, RPL35A, IMMT, PTBP3, RPL11, DBNL, RPL26, PYM1, HNRNPL, MCRIP2, EEF2, PHGDH, HADH, PAFAH1B3, MAPRE1, SF3A1, S100A4, BTF3, CAST, CHCHD1, MRPS26, PRPF38B, HSP90AA1, TMEM214, RAVER2, RPS8, ENO1, PARP1, DNAJA1, TXNDC5, HSPB1, WDR43, CD44, URB1, MBNL2, ASS1, TIA1, XRN1, ZCCHC3, PRKAR2A, CSTF2, MRPL1, ZMAT3, MKI67, RBPMS, RPS15A, YARS2, NOL6, MRPS11, RPS25, SREK1, IFIT5, KHSRP, SUPV3L1, MAZ, SARS2, PTCD3, FKBP1A, STRBP, GTPBP4, ATP5F1A, SYNE1, EIF3D, LSM8, YWHAZ, DDX39A, HNRNPUL2, RPP30, PCBP2, CPSF4, GRSF1, ZC3H7B, BZW1, MRPL40, TRMT10A, TNPO1, EIF3C, UBFD1, AHCYL2, ELAVL3, IGF2BP1, RPS27L, R3HDM1, CNBP, NCBP3, CAND1, AIMP1, DHX38, CASC3, LGALS1, YBX2, PFN1, PKM, DDX31, MTDH, DDX54, PPIA, DDX28, SNRPD2, PUM3, PCBP4, SEPTIN7, SF3B1, JUN, SF1, CCT4, UPF3B, SRSF11, HNRNPAB, MRPL54, SPATS2L, SCG3, MAP4, FKBP2, RPS14, SRRT, MSI1, FLNA, UPF1, ZNF638, RPL27, STRAP, ETF1, UCHL5, PDLIM5, CNN1, CS, CMSS1, NCOA5, LTA4H, ZCCHC8, NGDN, EIF1AX, ADD3, GOLGB1, UTP4, EDC4, DDX52, DLD, MKRN1, RBM23, STAU2, FKBP3, U2AF1, SNRPA, ZNF579, MAGOHB, CACTIN, MRPL15, HNRNPM, RPL15, EIF3E, YWHAG, RIF1, TUT4, DUS3L, SMG1, RPS19BP1, TSFM, IPO5, ALKBH5, MDH1, MKRN3, NFX1, MKRN2, HMGB2, KRR1, PHF5A, WDR3, DDX27, FAM120C, SSB, FN1, ZC3H4, TRA2B, ELAPOR1, MBNL3, RPL23A, GOLGA4, GAR1, NME1, ZFP36L2, RPL35, H4C1, PSMD4, BST2, ZNF106, SRSF9, FNDC3B, ZNF207, PRDX3, PSMB1, DZIP3, SURF6, ZFR, HSP90AB1, DNAJB12, STX7, SLC25A11, FCF1, RPS15, NOL10, TPD52L2, DST, EIF4G1, MRPL13, PNO1, MRPL41, S100A9, PKN2, ARCN1, NDRG4, RPL8, HOOK1, H1-3, RBM22, CCDC47, HEATR6, IPO4, HNRNPD, FAM32A, MAGOH, EXOSC9, RWDD4, EEF1A1, CSE1L, MAK16, UTP11, ACAA2, WBP11, NELFE, CC2D1B, RPS3, POLR1G, AHNAK, CHCHD3, MRPS21, LUC7L, SCAF11, RPL29, FBN1, COA6, PPHLN1, MAP1B, FASTKD1, GP2, NOL11, RSL1D1, RALY, BUD13, PNISR, KPNA2, DCAF13, SRSF3, ANXA2, MTCL1, PDAP1, MRPL28, SRSF1, RBMS3, NDRG1, USO1, PEG10, CCAR2, UTP14A, DHX30, YWHAE, RBM4, EIF4A3, HARS2, STXBP1, EIF1, EEF1G, NUCLEOLIN, PLEC, ASCC3, DYNC1H1, ERP29, DDX56, KRT18, MRPS18A, RBM12, TXN, SSR1, SNRPF, NOM1, SRSF7, DSP, NOA1, MRM3, HEATR1, RPL36, SNRNP40, OASL, FASN, EIF4H, COPG1, MFAP1, PPP1R10, PIN4, GPR161, H1-4, EIF3L, APEH, TNS1, SCAMP2, FUBP3, SPEN, H1-5, NOC4L, NAP1L4, MRM1, PTPN12, FNDC3A, IMP3, NMD3, CRNKL1, TRUB2, NAA50, LDHB, SF3B6, LBR, AKAP8L, LARP4, DROSHA, TES, TRNAU1AP, ILF2, RDX, VIM, NDUFV3, YARS1, PCDHGA9, MRPS5, MMAA, SPATS2, HSPA5, TBL3, GTF2F1, NSA2, MTREX, ZNF326, GAS2, PELP1, CWC15, EIF4G2, SNRPD3, RPS17, MTO1, AFP, NAT10, ZCRB1, SNRNP200, DNTTIP2, SPAG9, TMA16, PRKRA, ACTN4, CPSF7, ERH, TARS1, ZC3HAV1, RPUSD2, SART1, ADAR, MRPL45, ZC3H18, RPL12, TUT7, PGRMC1, RBMS2, MRPS7, H4C4, A1CF, CISD2, SRPRB, EIF2AK2, SYF2, MRPL16, CFL1, RPF1, EIF1B, RPL18A, CSRP1, PRR3, CCT3, USP36, HTATSF1, PRMT1, MRPL4, AFDN, PRPF3, SRSF8, SNTB1, MACF1, TSLIG3A, XRCC6, TMEM263, SELENOH, U2AF2, HSD17B10, PTBP1, DDX60L, MRPL20, IFIT2, IBA57, TSNAX, RPL18, DDX55, PPIF, NOC2L, TBL2, TRIM71, RPL32, NOLC1, HUWE1, NOP53, DDX18, ZCCHC24, RRS1, KHDRBS3, OGN, HERC5, MAT1A, MDH2, EXOSC10, APOBEC3F, FAU, GNL3L, NQO1, HSPA8, MTHFSD, SLC25A5, MRTO4, NCBP1, ABCE1, THUMPD1, HDGF, H4C12, RRP1B, SNRPA1, RTN4, SF3A3, RBM8A, ERAL1, NAP1L1, CDC42EP4, RIDA, UBAP2, RRP7A, MRPL24, FUBP1, ELOA, EIF3H, PRPF38A, LARP1, FEN1, SLC3A2, MRPL10, RTCB, CHD2, TPT1, DARS2, HNRNPA1, CHGA, TCP1, RPL13, HSPA1A, SART3, CNN3, ST13, SCAMP3, CADM1, UTP25, DDX5, RBM39, NOL12, SPTAN1, RPL17, TAGLN2, TRMT1L, RRBP1, ILF3, SF3A2, DNAJC1, PEBP1, FBL, SFPQ, MACROH2A1, MRPL22, SAFB, SNTB2, HNRNPA0, CACYBP, FARSB, POLRMT, MARK2, KPNB1, ALDOA, DHX57, SYNCRIP, PRRC2C, MSI2, LRPPRC, ENSA, DDX50, SAP30BP, URB2, SRSF10, RTRAF, UBE2L3, PTDSS1, ZCCHC9, ARPC1B, BAG4, EIF3I, LSM1, TPR, ZC3H7A, APOB, WDR75, TARDBP, SECISBP2, TBCA, MTRF1, SRPRA, PATL1, PTRH1, RPS27, TAGLN, NXF1, KTN1, MRPL44, TUFM, GNL3, SMC1A, MRPS31, CLNS1A, H1-0, EBP, TCERG1, RSRC2, RPL10A, NOL8, POP1, DHX16, MARF1, DBI, USP42, UTP18, RACK1, DEK, APEX1, EPPK1, MYH14, DLAT, RTCA, RPS27A, NHP2, LSM6, NUSAP1, SAMSN1, CCDC59, PPIE, SRSF5, MAPT, SECISBP2L, P4HB, KRI1, H4C8, CRKL, CCDC86, TENT4B, BASP1, SNRPC, TECR, UBE2N, CSTF1, CNDP2, DDX3X, SRP54, XIRP1, IDH2, HDLBP, FAM120A, SERPINH1, P2RX7, MRPL11, LSM14A, BYSL, CLTC, OTUD4, SAFB2, RALYL, PHF6, SNRPD1, COL14A1, RBM38, SARNP, SAMD4B, RBMX, HELZ, MCAT, PABPC1L, PRDX1, ZCCHC17, ACAT1, MYBBP1A, CNOT1, BCLAF1, RPL19, F11R, SPTBN1, HNRNPC, EFTUD2, YAP1, FAM50A, SRPK2, UTP3, YTHDF1, HNRNPA3, EIF5, FADS2, TOP3B, RPS11, CCT6A, FUS, CDV3, XRCC5, RBM28, NUFIP2, MDC1, REXO4, UBQLN1, HMGN5, HNRNPCL1, DDX49, GTPBP10, EZR, LAS1L, HNRNPK, RCC2, CEP43, RPL37A, RPL37, ELAC2, TFB1M, SUMO1, YTHDF2, ALDH18A1, FASTKD4, ZNF598, EIF4ENIF1, RPS18, CXXC5, ISY1, MYEF2, SRRM1, MRPL42, RPL38, FDPS, HNRNPH1, TKT, RIMS1, HIBADH, SEC62, CCDC43, PUS7, MRPL19, PUM1, TWF2, NDUFS6, RPS13, TRIM25, CELF1, LIN7C, AGO2, CDC40, CLK3, RNPS1, LMNA, GTPBP1, MRPL2, SRPK1, NOVA2, PSMA4, TFRC, XRN2, DARS1, CNOT12, FAM133B, ABCF1, RBM12B, RBM3, MRPL37, EIF3A, ADARB1, RBM7, CORO1A, CALR, PPAN, SCAF4, MTPAP, NOVA1, MGST1, GRN, BRD2, GGCT, RPL5, DIAPH1, ROCK2, DHX8, SNU13, RPS6, YLPM1, RPL23, RBM26, DIDO1, DHX29, RRP36, UNK, H1-2, TOP1, CCDC9, ANXA7, SUPT5H, RPL10, AKAP17A, RPGR, ZYX, ADK, MANF, NIFK, MEX3B, MYO5A, HSPD1, PRKDC, PC, MRPS9, CCDC9B, MAT2A, KDM5A, HNRNPLL, RPL31, SEC61B, CPSF6, GCN1, PURA, SSRP1, DNAJC2, RPN1, SCAF8, DDX21, DYNC1LI1, EIF4E, G3BP2, LGALS3, POU5F1, METTL16, RP9, C4BPA, ZNF385A, CNN2, DCN, PAWR, MRPL32, SPOUT1, NSUN2, SUGP2, EML4, TRUB1, SRSF12, GIGYF2, PARP12, MRPL27, TRMT2A, RBMS1, ZFC3H1, EPB41, QKI, MRPL43, TPX2, RPS16, RPL3, BCCIP, MAP2, RPL6, MAP3K20, NUDT21, AKAP1, ESRP2, H4C15, NOP2, IDH1, RPL27A, PURB, FMR1, PCSK9, RPL30, DHX9, NUP42, GLRX3, RBM15B, DDX43, TNRC6A, CCAR1, NPM3, DDX10, ELOF1, ABT1, RANBP2, RBM24, DCTN2, LRRC59, ZNF346, HMGN2, NKTR, ALDH7A1, GOT2, NMT1, MEX3A, RBM34, MRPL34, PMS1, IREB2, ZFP36, ZNF622, RAN, MRPL39, EDF1, DUSP14, HSP90B1, CPEB4, GRB2, CNOT4, HNRNPR, RC3H2, TCOF1, NSRP1, PATZ1, CARHSP1, FIP1L1, H4C5, RBM5, RPS28, HADHB, GTF2E2, VIRMA, MBNL1, U2SURP, NOP16, MRPS30, DUSP11, ZC3H13, UBE2M, DCD, POLR2A, CAVIN1, RPSA, EWSR1, SLC25A48, RPUSD4, MEX3C, UBE2I, CPEB2, PEF1, ARHGEF2, TFB2M, SNRNP70, GSPT1, BOP1, METTL8, RAMAC, RBM19, RPLP0, NKAP, TNRC6B, NVL, ZC3H15, EPS8L3, UBC, RPS24, CCT2, TRIP6, GNL2, AFF4, ALDH6A1, SUPT16H, NSUN5, NLRP11, RBM47, H4C2, RPS3A, MRPS14, RBFOX2, ERI3, CCDC137, RPL28, CPEB3, KNOP1, SRP68, GMPR2, PRRC2B, FLYWCH2, SUGP1, LARP4B, DDX24, UTP15, PUF60, MOV10, RPS9, CDK11B, RNF10, MRPS15, NKRF, ZC3H8, BZW2, NPM1, DAP3, ATXN2, DHX15, PABPC4L, CGN, RAVER1, PA2G4, THRAP3, SEC61A1, RPS23, IFI16, AGO3, DDX47, EIF2S2, CTTN, PPIB, LYAR, MEX3D, H4C13, ISG20L2, DHCR7, SUB1, FASTKD2, RRP12, RPL7, LIMA1, MRPL3, SBDS, EIF3G, RPS10, VCP, POLR2B, NUCKS1, ELAVL1, PRPF40A, CSTF3, SEPTIN11, BMS1, CSNK1E, HNRNPUL1, CSDE1, ZC3H14, DNM1, PUS1, ESF1, DYNC2H1, ARF1, RBMX2, MPHOSPH10, TRIM56, VIL1, TAF15, METAP2, UBE2O, CISD1, NCBP2, MYO18A, ANKHD1, PSPC1, IGF2BP2, RPS7, SND1, WDR6, GANAB, AKAP8, EIF4B, PTBP2, MRPL9, HNRNPA2B1, HSPE1, TRAP1, STAU1, PRPF6, CELF2, ANKRD17, LDHA, HSPA9, CALD1, PDCD6IP, CDC5L, MRPS28, CIRBP, MRPS12, RSL24D1, FSCN1, TLN1, FASTKD3, ATP2A2, RPRD2, HMGA1, RPS26, PSIP1, G3BP1, RRP9, RBM27, NOP14, LSM2, HNRNPDL, DUSP9, ALG13, ATP5F1C, NUDT16L1, NOP9, HNRNPA1L2, KIF1C, TRIM28, HDAC2, YTHDC2, HNRNPU, ELAVL2, SLC16A3, DYNC1I2, EIF3B, HLA-A, KMT2C, NOP58, LSM4, NARS1, POLDIP3, FRG1, RC3H1, PCDH20, DDX6, FASTKD5, PRPF8, RPL7L1, SON, ROR2, NOP56, XPO5, ALYREF, RADX, SRP72, HNRNPH2, DNAJC21, RBM14, YTHDF3, TOP2A, TFAM, RPS2, TCEA1, EPRS1, RBM6, YWHAB, HMGB3, PPID, SNRPB, LUC7L3, RBM4B, RBMXL1, SLIRP, PDIA3, TRMT6, MRPS23, AQR, NAA15, PRP4K, MRPL14, NSFL1C, PTCD2, SUCO, PAICS, ZNF768, ACO1, SUMO2, TENT5A, YBX1, DDX39B, CHERP, SRSF4, ATP5F1B, DRC9, AGO1, GRWD1, PUM2, RBM42, GPATCH8, RPRD1B, SORBS1, EXOSC6, SUPT6H, SAP18, PES1, EIF3J, HELZ2, EIF4G3, RBM33, SAMD4A, MYH9, NOC3L, UBAP2L, SRP14, PCBP3, RPL21, SPTBN5, PNN, PABPC1, ADD1, RBM15, RPF2, KHDRBS1, KCTD12, ARHGEF1, CNOT9, MTHFD1, CHTOP, MECP2, FKBP4, CEBPZ, PABPN1, DUT, RNH1, SF3B4, ATP1A1, HNRNPH3, EIF4A2, NTPCR, PLA2G1B, DDX19A, RRP8, HNRNPF, NSF, CAPRIN1, HSPA1B, ZNFX1, BAZ1B, LAMA2, ZC3H10, CCDC124, SDAD1, SORBS2, SYNE2, LIN28B, PCNP, HLTF, DAZAP1, ZRANB2, TMA7, MTIF2, POP7, MRPL21, GFM1, DDX17, ANK3, EIF4A1, KYAT3, TDRD3, PAIP1, CSTF2T, DDX41, CDKN2A, LLPH, MRPS10, BUD23, FYTTD1, ATXN2L, GSPT2, RPL36A, CTNNA1, H4C6, CRYAB, RBM10, PURG, EXOSC2, DBR1, PDIA4, MRPL57, RBBP6, HABP4, HOXB6, TMED10, ZCCHC7, FXR2, SEC31A, RBM14-RBM4, TMPO, FBRSL1, BICC1, MRPS35, COPB1, MRPS24, SRFBP1, RPS4X, DDX42, RPUSD3, NDRG2, DHX33, SRBD1, RBM45, RPL4, PTMA
Column: Table1.XLSX-S4-Unnamed_1; Table1.XLSX-S5-Unnamed_1
Caption: Click here for additional data file

Paper: PMC10293682 (part 2 of 4)
